Paper: PMC10154499
Source: Rummagene, which extracts columns of genes from supplementary tables. Genes are given as human symbols even where the study used another organism, and not in the table's order.

Column: NRR-18-1684.nxml--Main_functions_in_spinal_cord_injury
Caption: Role of purinergic receptors in spinal cord injuryA1A2aP2X4P2X7P2Y1P2Y2P2Y12P2Y13
Genes (6): P2RX4, P2RX7, P2RY1, P2RY12, P2RY13, P2RY2
